Paper: PMC10640662
Gene lists read by software from the paper's tables and supplementary files (Rummagene). Names were converted to human gene symbols, whatever the organism studied; row order is not kept.

Column: NIHMS1912912-supplement-Supplementary_Material_1.pdf-0-b_Gene
Genes (28): ADAM17, ANKH, BIN1, CD2AP, CLNK, COX7C, CR1, EPDR1, HLA-DQA1, HS3ST5, ICA1, IDUA, INPP5D, JAZF1, MME, NCK2, PRKD3, RASGEF1C, RHOH, SEC61G, SORT1, TMEM106B, TNIP1, TREM2, TREML2, UMAD1, UNC5CL, WDR12

Column: NIHMS1912912-supplement-Supplementary_Material_1.pdf-1-SPDYE3
Genes (37): ABCA1, ABI3, ANK3, APH1B, BCKDK, BLNK, CLU, CTSB, CTSH, DOC2A, EED, EPHA1, FERMT2, FOXF1, GRN, IL34, MAF, MINDY2, MS4A4A, MYO15A, PLCG2, PLEKHA1, PRDM7, PTK2B, SCIMP, SHARPIN, SLC24A4, SNX1, SORL1, SPI1, SPPL2A, TPCN1, TSPAN14, TSPOAP1, USP6NL, WDR81, WNT3

Column: NIHMS1912912-supplement-Supplementary_Material_1.pdf-2-ACE
Genes (9): ABCA7, ADAMTS1, APP, CASS4, KLF16, LILRB2, RBCK1, SIGLEC11, SLC2A4RG
